Source: Rummagene, which extracts columns of genes from supplementary tables. Genes are given as human symbols even where the study used another organism, and not in the table's order.

Genes (1239): PTPN7, TMEM106B, EFCC1, PLA2G2A, PDF, ZNF469, PRELID3B, RRAD, IL6R, OSGIN1, TGM1, VTA1, CYP2C9, REEP6, SLC66A2, CYP2D6, CCDC13, PLG, P2RY6, KCNE1, TNFAIP2, F11, SYPL2, CLMP, SLC22A7, GLTPD2, PLD4, TWF1, ANGPTL4, DAO, KCNT1, LBP, CST7, SH2D5, F9, NPR3, IL2RB, ZNF254, LYNX1, DSCAML1, WNT7B, RHOB, LILRA1, CALHM6, MTURN, C4BPA, ABI3, GFI1, GPR162, SLC25A18, NLRC3, TRPM2, CD7, UBTD1, DGCR6, FAM163B, COMTD1, DUOXA1, GPR132, CCDC141, FBXO2, EPHX1, IL21R, HP, C1QTNF12, SIT1, MKX, AHSG, ROBO4, PLXNB3, COL18A1, MAPK11, FBXO27, TTR, UGT3A1, LRRC31, CCL5, ITGB7, NOTCH4, TSPAN4, SCN4B, RAD21, CPN1, DENND1C, KCND3, OXER1, IL7R, FLT4, ARK2C, GPR68, ABHD8, BRME1, DERL3, ACSM2B, PAX5, ALPK3, PTPRT, LILRA5, CETP, C16orf54, CDC42EP5, LSP1, STOX1, IFITM10, CAPN12, PKLR, GZMA, FAM20A, ABCG5, CRIPTO, TMT1A, SLFN12L, CES3, CHI3L1, CCR7, USP18, SERPINA6, LPA, MAFB, KDM8, TOX2, P2RX1, GALNT15, FCN1, HYAL1, ADH6, TMCC2, IGFBP4, ESR1, ENO3, SNCG, ARMC5, ZMYND15, KCNJ16, SLC6A1, PRSS27, SLC66A1, NAPRT, PAOX, ECHDC3, ADCY1, SIRPG, CLDN5, ADAMTSL4, MTFP1, FOXP3, CYP3A43, CYP2A6, TIE1, CCDC175, CCNO, RASAL3, POU2AF1, LY6E, EOMES, VPS37D, ALDH8A1, APOE, NCF4, SCN4A, PSMB10, AOX1, LRP2, HBB, KLF15, LGALS2, SIGLEC1, CD5, DNASE1L3, PLA2G2F, JAKMIP3, TENT5B, EBI3, CYP21A2, CEACAM7, PHACTR3, IL18RAP, SUSD2, CYP26B1, FAM167B, SH2D3C, ACADS, GPR137, LRRC19, SCNN1D, PALM, ENPP5, MASP2, MICALL2, PCMTD1, LRP3, GATA2, FCRL2, PRX, SPDYA, MFSD2A, FASN, HSD3B7, LY6G6F-LY6G6D, TNFRSF8, SAMD11, APOA1, SLC25A47, OIT3, TCIRG1, WNT4, KRT86, RIPOR2, NAGS, MEFV, SH2D1A, TNIP3, FYB2, THAP9, ID3, CPXM1, MBD3, TNFRSF4, EGR3, EXOC3L4, NNMT, SPI1, HPD, TIGIT, GPT, RBIS, COL5A3, HLA-F, F7, ATP6V1C2, SEMA6B, ATP6V0E2, CXADR, KNG1, ASB2, SLC28A1, PTGDS, TERT, RASIP1, SEC14L2, PHOSPHO2, TEX12, EBAG9, FSCN2, NPC1L1, LGI4, BARX2, PIK3CD, ASPG, SASH3, CACNA1I, SERPIND1, COX6B2, PFKFB1, XCR1, B3GNT4, ADTRP, ITGAD, CIC, ACKR2, SESN3, SLC51A, DRAXIN, CYP2C18, SCUBE1, PXDC1, PIPOX, CD244, LRFN1, RELB, PABPC3, VWF, MT1F, NRGN, PLEKHF1, SALL1, FBXL15, COL7A1, PARVG, CTF1, BATF, GALNT4, NPW, GSTA1, CHST13, OTC, OR51E1, SCAF1, LYVE1, MROH6, IDO1, PCK1, CDH23, IGFN1, CCL21, SERPINA11, FABP6, KLRD1, SIGLEC7, THPO, GFRA2, EPHB6, P2RX6, KLHDC7A, FURIN, CFHR3, FADS2, ZNF467, COL6A2, GNLY, TAT, PKN3, SLX1B, CYP3A7, PREX1, C7, SLC44A5, MAOB, CLDN14, ALDH4A1, ANGPTL8, RBM7, TMPRSS6, EGFL7, UGT2B10, APOL1, TMEM86B, HGFAC, MYO16, SLC2A2, RIC3, WDR86, NKG7, ZBTB16, CYP1A2, MTUS2, CSRNP3, APOM, SCN7A, FCAMR, MESP1, ADD2, RASGRP2, RHOD, PCSK6, ADRB2, PLCG2, DDX43, ALPL, REC8, PCOLCE, EXPH5, COL6A1, FJX1, DCXR, IGLL5, CHRDL2, LRRC4, LRRIQ3, CIMAP1B, CSF1, SERPINA1, ZBP1, ENTREP1, NTN1, PC, KCNJ10, NANOS3, TEDC1, SECTM1, ENTREP2, SH3BGRL2, UFL1, RELN, LDHD, TRPV6, C8G, CTSW, PTPRS, TBXA2R, GLIS2, CFP, ZNF628, PRKACB, NTSR1, APOC2, ITIH4, FLT3, LIMS2, CREB3L3, CDK3, ALDH16A1, ACAP3, ADAM8, NFKB2, CYP2E1, ZC3H12A, AJM1, EBF4, NR0B2, LILRA6, IGFBP1, CBLN3, GJA4, CA5A, CD22, IL4I1, SERPINA7, VMO1, TREML2, TRAT1, RYR1, SLC39A3, TRIQK, KCNB1, PNPLA3, GPSM2, SCAMP1, AGRN, SEPTIN1, TMPRSS9, GATA4, PIM3, ADAMTS10, RETREG1, ALDOB, NXPE2, BOK, TNF, BHMT, NOS2, MRPL12, PFDN4, MEGF6, SPON2, VAV3, IP6K3, MAPK12, CFI, CD8A, SIGLEC10, APOC3, GATM, CYP27A1, KCNA3, FPR2, MT1M, CAVIN3, TNFSF9, NACA2, LILRB2, CBFA2T3, MYO1G, NRTN, MMP25, IKZF3, ADH1A, FCMR, SARDH, MMP17, POF1B, FGA, C3, ADH4, CENPQ, NDOR1, GPX3, PLIN1, APOB, CD24, SLC4A3, NGFR, PNMA3, HLA-B, CXCL2, ABCA7, NRROS, PTGER2, CALML6, CHTF18, VSIR, SHISAL2A, ADH1C, SLC26A1, LILRB5, CDO1, AR, TSPAN32, F2, IRF7, COL1A1, PRSS36, SYCE1L, S100A8, EDN3, ADAMTSL2, ADAM33, UROC1, RAMP3, TRABD, DVL1, SDF4, SPOCK2, NOS3, GAMT, IFFO1, SLC10A1, FGB, TMC8, XAF1, NIBAN3, TMEM123, ARHGAP9, MUC1, CHRNA4, CPS1, FMO3, CKLF-CMTM1, FGD2, CHST2, GPBAR1, NXPE1, JAK3, MZT1, COL4A4, UACA, AGAP2, GADD45B, TMEM121B, STARD8, THEMIS2, TMEM160, C1QB, PROC, CXCR2, SBNO2, LY9, WNT5B, RNASEK, THEMIS, HSPA1A, LMF2, TESPA1, FBXO39, C8B, PER1, RTN4RL2, ABCB4, TNFSF12, FREM1, COL6A6, SYT12, ZNF285, RNF166, CIDEB, ORM2, PHLDA3, ABCG8, TPSG1, GRIP2, PPP1R16B, SH3TC1, UGT1A1, IGFLR1, CTLA4, YAE1, KCNA2, EREG, VAV1, FAM43A, ASGR2, CD247, CCL19, ZDHHC12, PAH, LRG1, KLKB1, LPL, SPTBN5, ABCC6, PLIN5, ASGR1, NPR1, ARSA, MVD, IL12RB1, C2CD4B, PTH1R, SELE, PRODH2, PHYHIP, CPLX1, TYMP, HPR, CARD9, RASGRP4, HK3, ISG15, PRSS35, RIPOR3, HRG, CYP4A11, ANKRD24, CYP3A4, MT1E, SIGLEC12, HLA-G, SERPING1, DOK7, PRAM1, BHMT2, CORO6, ACOT2, AFM, CD6, JSRP1, APOF, ADAMTS15, ETNK2, ZNF681, HPX, BLK, WDR62, NUGGC, SLAMF1, BCL3, ANK1, IGSF10, RGS14, AGTR1, FNBP1L, GBP5, CLEC10A, APCS, ABCA4, PTPRR, SLC1A2, CILP, UNC13D, SELP, TMEM121, P2RY8, CXCL11, VWCE, GALNT17, RBP5, CBR3, TNFRSF18, MLPH, TRPM5, ADSS1, TTC6, C11orf65, CNTD1, CXXC4, FAM78A, ZNF865, MTHFR, CITED4, RENBP, CERS6, SOCS1, CYP8B1, CYP2C8, AGXT2, UGT2B4, FUOM, SLC26A2, ALB, MAN1C1, KCNH4, RHOH, LTK, MT1H, FERMT3, GNGT2, KLF2, UBASH3A, CDC42EP1, GPD1, SPIB, SLC22A25, ADH1B, TDRD10, MUC6, CIITA, RASD1, STEAP4, ENTPD8, CD14, GNG7, CNDP1, SLC25A42, RARRES2, ABCA8, ESRP1, CD79A, USHBP1, CYP4A22, ITIH3, ZAP70, MAP4K1, ST3GAL1, HAO2, SHC2, PSD, PON1, EXOC3L1, GPR55, LPCAT2, HCST, ELFN1, ELFN2, CD5L, JUNB, C1QC, SERPINC1, RDH16, KIF5B, HBA2, SLC6A12, HSD17B6, INHBE, SLC25A36, FGR, HAS1, ACMSD, CFB, IRF4, C1QA, ASPN, RUNX3, CMPK2, CTSD, KLB, DPEP2, ACAP1, KLK15, GAS2L1, GNAO1, ALOX15B, AKR1C4, UPB1, ADAMTS13, B3GAT1, SEMA7A, UGT1A4, DNAH8, CPN2, RUFY4, SLC27A5, PRG4, TNFSF14, DUOX1, RBPMS2, HAL, LCNL1, ADAMTS14, GCKR, DPYS, EDIL3, NUDT18, ADGRB1, CPNE3, GRM2, CACNA1H, TGM2, FCN3, SLC22A1, CD1D, TAP1, GLT1D1, PLIN4, PRLR, ATF5, TRIM7, TICAM2, GSDMD, TBX21, ARHGEF15, CPTP, BLVRA, BTLA, GPER1, SERPINA4, LCK, ADGRE3, ACSM2A, PLA2G2D, HPN, PACSIN1, ANKRD65, ONECUT1, CYTH4, ASPRV1, ZNF831, ADRA2B, TENM2, FOSL1, HSD17B14, HLA-DQB1, C4A, KHK, ACSL6, CPT1C, MT1G, NFKBID, FAM174C, C9, KANK3, COL9A2, CCL22, AVPR1A, NEU4, MYOM1, CCR2, SULT2A1, LTB, VXN, ZNF366, CHRD, NHERF2, PANX2, RAC3, GRAP2, PLAG1, CD177, PROZ, CA9, ADRA1B, FCGR3B, FCRL3, IL1RN, FNDC4, MTTP, WAS, DMGDH, TM4SF4, GAS1, PARP10, LAG3, LYPD8, G6PC1, DYSF, ADAT3, SLAIN1, PPP1R18, SERPINF2, ZNF91, PRDM8, TNFRSF14, RB1CC1, RAB44, KIFC3, VPS9D1, LRRC25, CXCR3, TTN, ITK, TFR2, DTX1, RTN4RL1, HSPA12B, C8A, SLC7A9, SOCS3, VTN, PDE2A, EMILIN1, FAM20C, LRP11, ABCB11, AMBP, CD37, PTMS, ATOH8, SLC35A1, PDCD1, CPT1B, ITGAX, F12, OASL, C1QTNF1, SIGLEC9, SCARF1, DLL1, PLCB2, EVA1B, KCNH3, CCN5, CLU, OGDHL, KCNJ15, ACSM5, COLGALT2, SERPINA5, TOGARAM2, FBXO44, MST1, DUOX2, LMNTD2, STAB2, FTCD, TBC1D10C, ALDH1L1, TBX15, DUSP2, EDN2, PSTPIP1, HES4, ZIC5, CRIP1, TELO2, MATK, FGD5, ZNF512B, MLIP, CORO1A, MMGT1, UGT2B7, PLCD4, MARCO, CD3D, CRAT, AURKAIP1, AGR3, ITPKA, MT2A, C6, CARMIL2, CCSER1, KIF26A, TINAG, JAKMIP1, NLRP1, ZNF572, IL6, INHBC, CHAD, IL10RA, GIMAP8, GIMAP6, MAGIX, PRR22, PIK3R5, PLGLB2, EFCAB12, MYO1F, NFAM1, DCAF13, MT1X, SERTAD1, SLC17A2, ANPEP, SPN, HAPLN3, SLC16A11, NEBL, SDS, NLRC5, IGFALS, PAGR1, LIPC, PRF1, ARHGAP4, IGFBP2, HJV, GDF7, LOC400499, UCHL1, NPDC1, OTULINL, AGXT, CSF3R, CHADL, FGL1, CCDC106, LOXL4, ACOXL, SUSD4, SNAI3, TNXB, MYLK2, CRHBP, DNAAF3, SUN2, C4BPB, RTN4R, APOC1, ANGPTL6, FBXO17, TSPAN11, RAMP1, DOK3, SRL, PCDHA13, ITIH1, CFHR1, ADCY4, PLCH2, GPR160, ARRDC5, CAPN11, GNMT, LILRB3, IFI6, HSD11B1, TP53I13, CYS1, LIMD2, GREM2, SIPA1, USH2A, LCN2, ST6GALNAC6, CIROZ, CD27, CUL4B, LCA5, ANO2, NIPSNAP3B, CLMB, IL16, SAA1, SYTL2, ICAM1, AMDHD1, LOC102724200, DPT, G0S2, CEACAM4, TPSAB1, PDZD4, SAA2, SRD5A2, SLC2A6, ABHD17A, C1R, C11orf21, ITGAL, RGS19, CUX2, KNDC1, CEACAM3, ZNF214, GGT5, FGD3, KIF19, NR1I3, NTRK1, CXCL12, LGR5, GZMK, ADGRG3, AFAP1L2, DIPK1B, POR, ADAMTSL3, EGF, MAT1A, MFNG, ARL5A, ARHGAP45, GIMAP1, CLUH, KLF16, VWA1, NCF1, TIMD4, ZNF595, FES, TNFRSF10C, MAP3K10, TSPAN6, IL32, RPS6KA6, NTRK3, PEAK3, A1BG, ABLIM3, ZNF385B, PIGR, FSCN1, MAP3K6, RAB26, MBL2, GFRA1, HAMP, KLK10, ADRA1A, SERPINF1, GPR171, MAMDC4, PLEKHG4B, EMC2, APOA5, DUOXA2, TNS2, SLC25A22, SLC49A3, TF, CSDC2, NTNG2, DRC11, ORM1, C4B, TRIM55, NFATC1, KCNK17, GASK1A, AKR1D1, EPHA2, EIF3E, RXRA, SLC13A5, SNX22, FMNL1, CSRNP1, EIF2A, TENM1, RADIL, MACC1, NRG1, SLC33A2, LYL1, ZC2HC1A, CHST4, TNFRSF13C, IL1R2, TCEA2, CSF2RB, SHFL, GCGR, TTK, ENPP4, ABCD2, P2RX5, CCNB3, HAO1, PPP1R1A, CXCL13, NDUFA5, PLEKHN1, ZFP36, TMEM82, SAMD13, PHYHD1, ICAM3, MPO, STX1B, BST2, ATP2B2, SLC47A1, MTSS2, DPY19L4, RBP4, ARTN, BOC, APOH, CRIP3, ANTKMT, HS3ST3A1, COL25A1, CASD1, ENPP7, FBXW5, CAND2, CD3E, CD3G, PANK4, ITGB2, PGLYRP2, PITPNM2, TAF9B, APOA2, RND1, TGFB1, AGT, TPSB2, FZD2, DOK2, CCL16, HMOX1, MMRN2, MOSPD1, MS4A1, FST, ARHGAP30, LCAT, RIMS3, SELPLG, MLXIPL, MYBPC3, PDE1B, PIK3C2G, FCGBP, LILRB1, VASN, KCNK3, RILP, KLHDC7B, STAB1, PTGDR, AMH, LEAP2, CCBE1, TRIM72, CRP, GIMAP5, IL9R, ARG1, WDFY4, PIK3R6, PTAFR, ALG10B, C16orf86, CFD, SELENOO, MZB1, ALDH1A2, SOX18, SORCS2, C2CD4C, GLRA2, ZNF391, TMEM88, ATP8B3, CFHR5, DOC2B, ACOT12, GYS2, S1PR4, GADD45G, CNTNAP3B, CYP51A1, CTNND2, ABCC11, GC, STBD1
Column: 41467_2018_4278_MOESM5_ESM.xls-2v1_3-Ensembl_ID
Caption: metastases from patients undergoing partial hepatectomy of resectable liver metastases (UC, NS, MSK1, and MSK**2**)  Supplementary Data 2

Genes (1243): SLC6A1, B3GAT1, KCNT1, RNASEK, MEFV, A1BG, LGI4, TCIRG1, SDF4, GALNT15, CSF3R, PLGLB2, ADD2, INHBC, TREML2, KCNE1, FST, LTB, GPX3, IL18RAP, DOK2, SALL1, LILRB3, P2RX5, AKR1D1, EDN2, ITIH1, COL6A6, LRRIQ3, SLC13A5, ABCC11, SHFL, ZNF467, PDCD1, ARTN, GNG7, ATP6V0E2, CDH23, NACA2, PLEKHF1, PSMB10, FCAMR, DOC2B, TOGARAM2, PCK1, ABCG8, DUOX2, SLC10A1, GC, ZNF572, MAP3K10, KIF19, CAVIN3, ALDH1A2, CENPQ, MMGT1, ATP8B3, GPR55, COX6B2, EGFL7, CCL5, APOA1, CD1D, CXCL13, MAPK11, FAM174C, FOXP3, AGAP2, HSD17B14, PLCD4, TNFRSF10C, SPIB, CTNND2, SELPLG, C8A, ADH1B, PHOSPHO2, OXER1, ITGAD, CXXC4, LY6E, AOX1, RDH16, ESRP1, ACOXL, TNS2, ASB2, NANOS3, SLC25A22, PDF, SELENOO, HCST, NPDC1, CD5L, SASH3, ADCY1, G0S2, PNMA3, CPN1, SULT2A1, DNAAF3, NCF4, NTRK1, ACAP3, CPN2, FMO3, MT1H, PRX, KIFC3, CEACAM3, C8G, KLHDC7A, CSRNP3, RAMP3, ADH1A, DUOX1, MLPH, GIMAP5, AHSG, FBXO17, RAB26, CXCR3, FBXO27, EXOC3L1, ARHGAP42, UGT2B7, EPHB6, EBI3, NNMT, CDO1, NFATC1, KCNK17, NTNG2, RNF166, TNFRSF8, OSGIN1, GSTA1, CFD, SLC39A3, MYOM1, KLK15, SPON2, ACAP1, CMPK2, CCDC13, THAP9, ZNF285, SCNN1D, KCNH3, PANX2, VTN, TPSG1, EXPH5, ENO3, NFKBID, SCN7A, UROC1, GPD1, ARHGEF15, CLDN5, DYSF, APOC2, FURIN, AR, FAM43A, CCDC141, GPER1, CCL16, ALPK3, FSCN2, RAC3, AURKAIP1, CIMAP1B, EREG, PRODH2, TRAT1, CHTF18, ABCC6, CERS6, RARRES2, DNASE1L3, ECHDC3, APOM, HLA-DQB1, TELO2, TEDC1, MYO1F, BARX2, PTGDR, MT1G, ACOT2, ADAMTS14, PGLYRP2, C4B, GZMA, TNXB, ZNF681, IL6, MYBPC3, KCNJ15, VWCE, SLX1B, TWF1, TENM1, PRG4, SIGLEC1, HRG, IL6R, SERPINF1, MAT1A, COL25A1, ADAMTSL2, SH3TC1, DPY19L4, NRROS, RB1CC1, FAM20C, APOF, VXN, DIPK1B, CFHR3, F2, P2RY6, TNFRSF14, PHYHIP, SLC1A2, PON1, SOCS1, VTA1, CDC42EP1, THEMIS, ADH6, EDIL3, ADAM8, GIMAP1, TNFRSF13C, PLG, RIMS3, C2CD4C, GIMAP6, ANTKMT, KNG1, CALML6, NR1I3, SERPINA6, FNBP1L, TIMD4, MZT1, SPTBN5, PAOX, MAFB, FGR, SLC17A2, CYP1A2, KCNA3, LPA, CD177, ACSM2B, FGB, SYTL2, PRDM8, EDN3, FBXL15, PTPN7, SCAF1, LCNL1, PDZD4, NLRP1, CNDP1, HSPA12B, ITGAX, HLA-B, HK3, CD37, UPB1, CHAD, ZNF512B, KLKB1, CYS1, HPX, CCDC175, RBM7, ALDOB, CETP, PROZ, HYAL1, LPCAT2, FLT3, CD22, NTRK3, TMC8, LYPD8, CPT1C, FAM167B, NDOR1, DERL3, ICAM3, VAV1, SLC25A42, APOL1, SLC16A11, ANGPTL4, FGL1, SLC2A6, HAMP, PKN3, UGT1A1, ADAMTS15, FAM20A, APOE, RASAL3, TRPM2, HJV, CDK3, MUC6, SECTM1, ALPL, CYP2A6, EFCC1, CSDC2, TTR, RIC3, POU2AF1, CRIP1, SPI1, FBXW5, GPR171, ALG10B, ADGRG3, IKZF3, CITED4, KLHL23, SLAIN1, SRD5A2, PABPC3, LPL, RPS6KA6, PHYHD1, JAKMIP3, RILP, RASGRP2, SUN2, PRR22, AJM1, ARK2C, LIMS2, TESPA1, RTN4RL1, C11orf65, LRRC31, CCL21, PIPOX, JSRP1, GPBAR1, ENPP4, DOK7, CTF1, NPR3, LILRA1, ABCA4, AGT, SIT1, ITIH3, LRP3, FNDC4, PRF1, UNC13D, ZNF214, FCMR, TMEM88, CD24, TTC6, FAM78A, VSIR, CIITA, PRELID3B, ENTREP2, ARRDC5, TF, PSTPIP1, APCS, ANGPTL6, CYP51A1, TICAM2, KCNJ10, COMTD1, NOTCH4, CCR7, BHMT, G6PC1, SLC7A9, NEBL, CIDEB, CYP2D6, TNFAIP2, SIGLEC9, GDF7, RBP5, IL10RA, UGT2B10, WDFY4, TMEM121, GFRA2, IL1R2, IL32, PHACTR3, TYMP, SIGLEC12, PRSS35, TIGIT, CD3D, NAGS, CD3E, NDUFA5, HGFAC, PAX5, ACSM5, CYP2C18, ALDH8A1, PARP10, UGT1A4, GJA4, PRLR, GPSM2, SLC33A2, ADAT3, LRRC4, C8B, SYPL2, CFHR5, CNTNAP3B, FCRL2, GZMK, CCBE1, H3C3, ARL5A, HP, TBC1D10C, C4BPB, ZNF366, KDM8, THEMIS2, FASN, HLA-F, ABLIM3, IL1RN, GPR162, SERPING1, IGFBP4, DCAF13, CHADL, TM4SF4, PITPNM2, CRHBP, BRME1, FCN1, BLK, CACNA1I, GLTPD2, PXDC1, CIC, GPR137, MAPK12, SERPIND1, PTH1R, CTSW, CIROZ, ANPEP, C11orf21, FPR2, CD14, EIF2A, SIPA1, RASGRP4, LCAT, CASD1, ADH1C, GRIP2, GALNT17, VASN, MACC1, BHMT2, SEC14L2, MTHFR, SCAMP1, HSPA1A, SCUBE1, RBP4, EMC2, CHRNA4, MS4A1, YAE1, SOX18, ADGRE3, PTGDS, CPLX1, OR51E1, PANO1, SESN3, ZBTB16, SLC35A1, NFKB2, LILRA5, ITGAL, NLRC3, CD8A, WDR86, JAK3, SUSD2, IL4I1, GATA4, CPS1, RRAD, FYB2, FGD5, ACSL6, SDS, NEU4, RHOH, DDX43, LILRB5, ALOX15B, CXCL2, ZNF254, TMEM123, RADIL, SORCS2, HAL, ORM2, CDC42EP5, CTSD, RELB, CFP, PLCG2, PRSS27, CYP3A4, SLC25A47, KIF5B, ACKR2, CCNB3, FOSL1, SIGLEC7, CUL4B, ZFP36, CLMP, S100A8, ZNF865, HAO2, C16orf86, IL2RB, TMEM82, C7, CCN5, ARMC5, HAPLN3, SLC27A5, NIPSNAP3B, ITGB7, SIGLEC10, MMRN2, LIMD2, SLC26A1, CYP26B1, C9, NXPE2, CD3G, RYR1, GASK1A, PARVG, MKX, ARHGAP45, IRF4, CILP, PRSS36, HMOX1, IGFLR1, CHRDL2, PTPRS, FBXO44, CYP3A43, LAG3, CFI, HSD3B7, IFFO1, RND1, FGD3, WNT5B, RUNX3, NRTN, CAPN12, GYS2, POF1B, FUOM, FMNL1, CXCL12, IL21R, APOB, B3GNT4, ITK, FGA, PLD4, SERPINA4, CXCL11, TERT, BTLA, FREM1, LILRB2, DLL1, SERPINF2, GLIS2, MTTP, TRIM7, SELP, AGXT2, TDRD10, PIK3CD, KRT86, MT1F, PLA2G2D, PCSK6, C1R, GLT1D1, CYP2E1, CYP27A1, ZAP70, MYLK2, HSD11B1, IGSF10, ANK1, SARDH, CA9, ADRA2B, SLC22A7, LIPC, TGFB1, IGFN1, FBXO39, AMDHD1, FTCD, TSPAN4, SNAI3, ANO2, TAF9B, TMEM86B, ACOT12, ALDH1L1, CYP2C9, ABCA8, PLEKHG4B, CREB3L3, MARCO, F11, PC, C16orf54, AFAP1L2, TENT5B, PANK4, GBP5, ACADS, FBXO2, CD7, MUC1, PTPRR, GNMT, CES3, SCARF1, KIF26A, IQCJ-SCHIP1, ITPKA, RIPOR2, RGS19, MTURN, KLK10, GREM2, CST7, RTN4R, ATP6V1C2, CRP, PLEKHN1, TNIP3, ICAM1, SBNO2, PLCB2, DRC11, ENPP5, SLC6A12, ST3GAL1, HBA2, STAB1, SRL, GNGT2, IFI6, PLIN4, ALDH16A1, ABI3, MICALL2, TRPM5, GCKR, TEX12, ZC2HC1A, OTULINL, CPXM1, IGLL5, SLC28A1, PSD, EMILIN1, MRPL12, PCMTD1, ZNF391, SLC25A36, ZBP1, CLU, DUOXA2, SH2D5, SLC44A5, TRABD, GALNT4, PEAK3, SLC22A1, CLEC10A, CARD9, CD247, NTSR1, ARG1, ALB, THPO, PPP1R16B, MOSPD1, EBAG9, ASPRV1, C1QC, ADRA1A, TP53I13, PAH, NR0B2, NTN1, C1QB, ABCB11, PLA2G2F, LMNTD2, ZC3H12A, PPP1R18, GAS2L1, TMPRSS6, CHST4, LMF2, TNF, MPO, FAM163B, ST6GALNAC6, HPR, LRG1, CBR3, CXADR, PIK3R6, SLC4A3, ADRB2, ADCY4, UBTD1, RENBP, CCL19, CTLA4, IL9R, GPR132, TAT, SUSD4, SERTAD1, VWA1, AGXT, P2RX6, SLC47A1, CFB, XCR1, DPEP2, ANGPTL8, F7, SERPINA11, MT1X, RAD21, SELE, NOS2, ADAMTSL4, ARHGAP9, CYP4A11, TNFSF9, SERPINA7, TGM2, MTSS2, RGS14, ENTREP1, SLC51A, MYO1G, IDO1, ELFN1, MT2A, UBASH3A, IL12RB1, CD6, BATF, TOX2, WAS, S1PR4, TSPAN6, EGR3, RAB44, NPC1L1, HPD, CSF2RB, RASIP1, TENM2, ARSA, MEGF6, RETREG1, DVL1, KCND3, PROC, AVPR1A, C1QA, SCN4A, CSF1, TCEA2, UFL1, WDR62, P2RX1, GRM2, DCXR, DPYS, MAP4K1, GADD45G, TMEM160, ENTPD8, FCRL3, NPW, TNFRSF18, RHOB, PCOLCE, IGFBP2, MBL2, TMEM106B, ZIC5, CD79A, KANK3, GATA2, MMP17, PLA2G2A, NGFR, TPSB2, CEACAM7, CKLF-CMTM1, PIK3R5, CYP8B1, GPR160, RTN4RL2, LILRB1, GFI1, CORO1A, MLXIPL, PIM3, CRAT, PHLDA3, SPN, TMEM121B, CYP3A7, CRIP3, C4BPA, LCA5, CYP21A2, EVA1B, SCN4B, MT1E, PLIN5, HAO1, IGFBP1, SH3BGRL2, STX1B, KCNA2, LRRC19, MESP1, EOMES, PTAFR, LDHD, EXOC3L2, WNT7B, NUDT18, SAMD13, AMH, NCF1, LILRA6, LRP2, FAM47E-STBD1, STOX1, LRRC25, MBD3, AMBP, GLRA2, HS3ST3A1, BOC, MMP25, TMCC2, DUOXA1, CA5A, PRKACB, HPN, SPDYA, SERPINA1, HLA-G, CARMIL2, CORO6, LGALS2, RELN, VPS37D, COL5A3, ENPP7, ELFN2, PAGR1, UACA, RAMP1, CRIPTO, GNLY, IP6K3, CCL22, COL7A1, KCNK3, TTK, EPHX1, CHI3L1, SH2D1A, CD5, RXRA, VWF, SERPINC1, NKG7, COL4A4, SLC26A2, EGF, C4A, CLUH, KLB, CEACAM4, LOXL4, ANKRD24, CD27, CCNO, ISG15, PLXNB3, MFSD2A, DAO, MT1M, UGT3A1, ZNF595, NHERF2, MAGIX, STEAP4, NFAM1, PREX1, TTN, APOC3, ABHD17A, PTPRT, FLT4, IGFALS, REC8, AGTR1, REEP6, ABCB4, ADAMTS13, TBX21, ATOH8, FZD2, COL6A2, P2RY8, HSD17B6, MATK, CBFA2T3, GRAP2, ATP2B2, PIK3C2G, HAS1, CCR2, TIE1, GADD45B, ITGB2, GPR68, PLCH2, SOCS3, OGDHL, LYL1, C2CD4B, COL9A2, KCNJ16, AGR3, ADAM33, VAV3, MTFP1, SLC66A1, ZNF91, TMPRSS9, CBLN3, ABHD8, FGD2, COL18A1, MASP2, USP18, CPNE3, PRAM1, ZMYND15, DGCR6, FSCN1, SAA1, UGT2B4, KNDC1, ZNF469, CHST13, CCSER1, OIT3, FERMT3, KLF15, KCNB1, MAP3K6, EFCAB12, COL6A1, PACSIN1, GSDMD, DPT, RBIS, FADS2, COL1A1, XAF1, PALM, CYP4A22, ARHGAP4, PLIN1, SH2D3C, ADAMTSL3, FCN3, DRAXIN, NPR1, GAMT, DNAH8, LY9, LSP1, SAA2, LTK, MZB1, ANKRD65, TSPAN32, LEAP2, IFITM10, MAN1C1, DMGDH, MAOB, OASL, ZNF628, KHK, IL7R, ASPN, DSCAML1, SNX22, ABCD2, MROH6, TNFSF12, LGR5, NOS3, NRG1, SERPINA5, HBB, STARD8, NRGN, TRIM72, COLGALT2, RASD1, TINAG, APOA2, F9, KLRD1, KLHDC7B, MVD, AGRN, CYTH4, GGT5, ASPG, CCDC106, PDE2A, HES4, SYT12, OTC, ASGR1, SLC66A2, FABP6, ONECUT1, SIRPG, TRIM55, JUNB, STAB2, VMO1, TPSAB1, CACNA1H, LYVE1, SNCG, PPP1R1A, MAMDC4, FJX1, ADTRP, BOK, MFNG, EBF4, NLRC5, NUGGC, ABCA7, CD244, ADAMTS10, GFRA1, SLFN12L, CXCR2, ATF5, ITIH4, ROBO4, CPTP, APOA5, CALHM6, C1QTNF1, UCHL1, JAKMIP1, ACSM2A, PKLR, SLC2A2, MTUS2, DOK3, SAMD11, FCGBP, CAND2, USHBP1, ABCG5, PTMS, ALDH4A1, USH2A, FES, LCK, MYO16, CAPN11, NIBAN3, CSRNP1, FCGR3B, ETNK2, CNTD1, GAS1, DENND1C, F12, TSPAN11, ESR1, CHRD, PFKFB1, CHST2, KLF2, ID3, PFDN4, VPS9D1, TRIQK, PCDHA13, EIF3E, RHOD, KLF16, SPOCK2, PER1, SLC22A25, CFHR1, ADRA1B, ASGR2, ZDHHC12, SLAMF1, LRP11, NXPE1, TFR2, SEPTIN1, GNAO1, AFM, ZNF831, C3, TBX15, KCNH4, CUX2, GIMAP8, SCO2, LBP, PLAG1, SHISAL2A, IL16, C1QTNF12, LRFN1, IRF7, APOC1, NAPRT, SHC2, ARHGAP30, TMT1A, EPHA2, APOH, GCGR, DUSP2, TNFRSF4, CLMB, PIGR, ADGRB1, CPT1B, ADSS1, AKR1C4, DTX1, TRPV6, RBPMS2, BST2, TNFSF14, CYP2C8, RUFY4, POR, ZNF385B, CLDN14, TAP1, SLC49A3, TBXA2R, SLC25A18, RIPOR3, ACMSD, PDE1B, INHBE, MST1, WNT4, SYCE1L, LYNX1, BCL3, BLVRA, ADH4, LCN2, GATM, GPT, SEMA6B, ORM1, MLIP, PTGER2, PNPLA3, C6, TGM1, EXOC3L4, SEMA7A
Column: 41467_2018_4278_MOESM5_ESM.xls-2v1_3-Gene_Symbol
Caption: metastases from patients undergoing partial hepatectomy of resectable liver metastases (UC, NS, MSK1, and MSK**2**)  Supplementary Data 2

Genes (591): TAS1R3, AKAP6, PRKD1, PTCHD4, INHBA, RERG, E2F1, EFHD1, PAGR1, GLYATL1, TRIM72, DGKI, GPR34, BRSK2, LY6E, RNF150, ERMN, FRMD6, MLXIPL, TAFA5, CREB3L3, HGFAC, DOC2A, GAL, SLC8A2, DSEL, COL24A1, SCEL, TEDC2, CLNK, RGS5, F7, CLIP4, KCNH4, COLEC12, IGFBP7, NBEA, SLC13A2, MAP2, PCDH9, EPOP, COL11A1, PRELP, CAMK4, TLR7, FAM229B, WNT5A, MAPK10, GLI3, CDH11, TRPC4, KCNT1, CORIN, CYP2D6, SNAI2, KIF26A, TMEM130, SLITRK4, KIF12, HACD4, C1QTNF7, PLXDC2, RCAN2, FSTL1, GRB14, RGS6, CX3CR1, HASPIN, SESN3, HTR2B, REG4, ABCA10, TOX, C2orf72, TIMD4, ANO9, HTRA3, DPYSL3, LRRN4, SLC23A1, CHST13, PRR16, NIPSNAP3B, LAMA2, ZNF626, RHOV, HMCN1, NAV3, BICC1, COMTD1, ZEB1, FRZB, SDR16C5, SLX1B, CHAD, FGF2, F2R, PCDHB2, ATP1A3, PAK3, CCDC80, OLR1, MFAP4, RECQL4, P2RY10, AIRE, FAM222A, RUNX2, KHK, ASPG, DCN, PLIN5, PDPN, ADGRB1, EPHA4, MAP6, MYBL2, PRDM6, CDH6, MNDA, CTSK, PTPN13, CYP7B1, CALHM5, KLRG2, ANTXR1, EDA2R, FAP, ITPKA, LRRC17, GAPT, CDH19, MGAT4C, ZNF296, LMOD1, LRP12, BNC2, HGF, CPN1, FAT4, FASN, RELL2, SUCNR1, TTLL7, TELO2, MS4A7, ADGRF1, COL8A1, TBX18, CATSPERT, HAGHL, RUNX1T1, ACY3, MAMDC2, BHLHE22, VGF, MYO7A, EFEMP1, PHGDH, CLDN11, CTSE, SLC33A2, CHRNA4, AKT3, MXRA5, C7, NALF1, CNRIP1, POTEF, IGSF10, HLA-G, PABPC5, FAM43A, MSRB3, ETV1, VCAM1, MRAS, TRPC1, GPR171, ZFP82, KIF18B, DKK3, CTHRC1, SPARCL1, CYBRD1, PRODH, PDLIM3, EDN3, NOX4, F12, IGFALS, DIPK1B, CCDC187, SCUBE3, MRPL12, RAB40A, ATAD3A, TNFAIP6, LPL, WDR62, HECW1, UACA, PLA2G12B, PDE5A, CAV2, MOXD1, RCOR2, GLT8D2, STMN2, PRTG, ALDH4A1, ADAM23, SMAD9, CEP85L, ST6GALNAC5, SAC3D1, SLC24A3, PROC, UROC1, LCN15, PCDHB5, GPD1, EPHA3, GFPT2, EVI2B, VGLL3, GPX8, H2AX, ITGBL1, RASL11B, LAYN, ADAM28, COMP, TMEM82, XIRP1, SERPINA7, TONSL, ISM1, MYH11, COL14A1, LRFN4, ZNF540, MYOCD, CSRNP3, DUSP15, FERMT2, DIO2, FCN3, PKMYT1, HOPX, NAP1L3, CPXM2, IL33R, PCDH18, PKLR, CPED1, GRID1, MSI1, TMEM119, IRAG1, SSBP2, PLAT, GUCY1A1, SPART, PPFIA3, LAMP5, FBLN5, FADS6, NPTX1, CLEC5A, TIPE3, DDR2, UHRF1, SYNPO2, RGS17, ARMH4, CEBPA, FRY, SMTNL2, MDFIC, PLIN4, ATRNL1, FAM171B, F2RL2, ITGA1, ZNHIT2, FIGN, KCNK15, SMOC1, ARHGEF6, NPR3, TNFRSF19, TRPS1, PRR7, FGF1, KCNJ11, ASXL3, SHISA3, CST2, SNRPN, ROBO2, NR3C1, TFF2, IGFBP5, VCAN, ANGPT1, FNDC1, MMP2, EVI2A, LRCH2, AGXT, MCOLN3, THBS2, CHTF18, VSTM4, RBP2, NR0B2, NPW, MOGAT2, CLU, CDCA5, ZNF667, ANXA1, PEG3, PDF, SPC24, IKZF2, TGFB2, OGDHL, TCF4, KLF12, GEM, PDGFC, SUSD5, BMPR1B, LRRC45, SFRP4, SCG2, CBX2, EDIL3, AEBP1, IGSF9B, S1PR3, MATN3, UNC93A, SLIT2, ANGPTL1, FMO2, TK1, FKBP7, CCN2, RASSF8, TCF21, MGP, ECM2, ILDR2, NTM, KLK11, DDN, LRG1, SCN3A, NEXN, OGN, FCAMR, MESP1, PLEKHH2, PLN, ANOS1, CYP1B1, CNTN4, VPS37D, RGS7BP, LRP3, PCDH7, C8G, RECK, SH2D5, DOK6, BOP1, ASGR1, HDAC9, TNFSF4, RAC3, CNN1, EFNA2, MCIDAS, BSN, RNF180, SFRP1, GLRB, ABI3BP, PDGFRA, COX7A1, F13A1, NAPRT, C2CD4A, LRFN2, CHIT1, ISLR, SULT1A2, CCN1, NTRK3, EGR2, GPR183, GPT, FHL1, LRRC15, CD69, SULF1, CACNA2D1, HSPB7, SRCIN1, NALCN, COL12A1, ASGR2, ALCAM, ZNF300, RAB31, ZFPM2, LXN, COL8A2, PDE1A, PNMA8A, SAPCD2, PRICKLE1, NTRK2, EDNRA, SLC29A2, AMY2B, ART4, PYGO1, CXXC4, NALF2, SGCD, SLITRK6, ARHGAP4, SLC43A1, ABCA6, MS4A2, POSTN, SLC24A2, ESPN, KCND2, GUCY1B1, JAM3, PLPP4, PTGIS, LRRIQ3, FSIP2, SBSPON, HPN, LHFPL6, CALD1, MAPK8IP2, TMEM100, CDT1, PGR, CAVIN4, TMPRSS6, TWIST1, CHRM1, MMP16, SLC27A5, STON1, GRIK2, FLRT2, ST18, ENTPD1, STAC, ID4, PRAME, PPFIA2, PI15, RAB9B, CST1, KLHDC1, RBMS3, SERPINF2, PDGFD, C3orf80, OLFML1, GREM1, HHIP, TMEM47, ADAMTS12, SLC14A1, DCSTAMP, P4HA3, SNURF, PABPC4L, VWCE, RARB, TNFSF18, LTBP2, CNKSR2, FGF7, METTL24, HAND2, FAM180A, IRAK3, DACT1, SIX4, TMEM52, PALLD, RIMBP2, COL10A1, CCNO, TMEM200C, TIGD3, MS4A14, ZNF25, CH25H, FGFR4, FBN1, ANGPT2, NPC1L1, CPA3, TLCD5, PTPRN2, SLC1A3, FIBIN, MPDZ, UNC5C, TMEM255A, IGF2BP1, DOK5, GLI1, CPLX1, FOXF2, CHRNB2, SGCE, LUM, SHISA2, CDK14, ZNF521, SLC28A1, ABCA9, SSPN, EFNA5, DISC1, CA5A, OR51E1, ASPN, CEACAM7, TERT, PCSK1N, CES3, PRRX1, FSTL4, CAMSAP3, SGIP1, C4A, ZMAT1, GLIPR1, RGS1, AP3B2, GUCY1A2, ARHGAP10, PCSK9, JCHAIN, GCNT4, GPR174, C5orf46, SCN7A, SLC13A5, SLC44A5, INHBE, RORA, FPGT-TNNI3K, C8orf88, ZNF365, TICRR, GLTPD2, TENM4, ZDHHC15, KCNQ3, CLUH, ZNF154, MT1G, DZIP1, CACNA1C, WNT2, BHLHE41, CUX2, LAMC3, ENOX1, NCAM2, SLC22A31, KCNH6, TSHZ3, GSTM1
Column: 41467_2018_4278_MOESM5_ESM.xls-3v1_2-Ensembl_ID
Caption: metastases from patients undergoing partial hepatectomy of resectable liver metastases (UC, NS, MSK1, and MSK**2**)  Supplementary Data 2

Genes (593): FRY, MAPK10, RIMBP2, GLYATL1, RAB9B, RAC3, FCN3, SLC8A2, ASGR1, COX7A1, DDN, MS4A14, ANO9, KCNQ3, HHIP, CDH19, TIMD4, PAK3, VCAM1, CALHM5, PTPRN2, PCDH9, TICRR, LRFN4, CHTF18, RASL11B, NAP1L3, COMP, KIF26A, TMEM200C, ERMN, SH2D5, RBMS3, SCEL, SLX1B, MAMDC2, ACY3, F7, SGCD, FNDC1, LCN15, PYGO1, GPR174, CDT1, DCN, RUNX1T1, ZNF25, METTL24, UACA, ZNF154, CYP2D6, AMY2B, ARHGEF6, IGFALS, LTBP2, SCN3A, SNAI2, CEP85L, LPL, SDR16C5, HGF, EPOP, C2orf72, MPDZ, KIF18B, ARMH4, SMTNL2, ALDH4A1, CCDC7, PCDH18, PABPC5, FMO2, GAL, PABPC4L, SCG2, CCN1, HPN, PNMA8A, DZIP1, POTEF, EDA2R, C5orf46, DOK5, LRP12, CLNK, C8orf88, ARHGAP4, SNURF, EFNA2, VGLL3, TLCD5, ISLR, MLXIPL, EGR2, FGF7, SULT1A2, SLC28A1, ARHGAP10, AKAP6, TIGD3, ANGPTL1, RCAN2, SPC24, CDCA5, P4HA3, IGF2BP1, CLU, MNDA, TMPRSS6, PPFIA2, SLITRK6, SYNPO2, PCDHB2, TMEM255A, IKZF2, FAM229B, CX3CR1, PRAME, ART4, MYOCD, DDR2, FAP, ITGA1, CHRNB2, AGXT, ADAMTS12, CLEC5A, NPC1L1, ITPKA, FASN, ZNHIT2, IGSF9B, SLC27A5, ASXL3, PRELP, PLXDC2, COL10A1, TMEM130, HDAC9, PI15, KCNH6, DISC1, DIO2, MYO7A, ZFPM2, ZNF667, DACT1, TMEM119, EFEMP1, FAM171B, TAFA5, ZNF626, DOK6, PKLR, MATN3, MT1G, TRPS1, TBX18, NALCN, VPS37D, HECW1, REG4, OLFML1, PDE5A, HAND2, KCNT1, ABI3BP, C8G, PALLD, PROC, HOPX, EDNRA, SCN7A, PRKD1, AEBP1, FGF1, RARB, TK1, ST18, MAPK8IP2, ABCA10, LHFPL6, H3C2, BICC1, UNC93A, RERG, FSIP2, LRRC45, KHK, MGP, S1PR3, SMOC1, CST1, CNRIP1, GSTM1, CCNO, PLEKHH2, AP3B2, GLTPD2, LRP3, GCNT4, IGFBP5, EPHA4, SERPINA7, WNT2, XIRP1, PRICKLE1, UHRF1, LRCH2, TCF4, LAMA2, CHAD, RCOR2, TMEM52, CAVIN4, SBSPON, STON1, HLA-G, MYBL2, NAPRT, NPW, MMP2, LMOD1, BMPR1B, MDFIC, TNFRSF19, CACNA2D1, PHGDH, PEG3, CACNA1C, CYBRD1, FGFR4, SGIP1, CUX2, LY6E, ABCA9, MGAT4C, CPA3, LRRN4, GREM1, SLC44A5, SHISA2, ANGPT2, LRRC17, ID4, PDGFRA, OLR1, CPN1, SESN3, PCSK9, SLC24A2, NBEA, ESPN, PTGIS, ZNF365, COMTD1, NR3C1, RAB40A, KCNK15, PLA2G12B, RGS17, CNN1, ETV1, TENM4, MCIDAS, CBX2, DUSP15, BOP1, DSEL, EDIL3, CEACAM7, GLI3, MXRA5, HTR2B, RECQL4, CSRNP3, SLC23A1, E2F1, SLIT2, DIPK1B, SPART, BSN, VCAN, F2RL2, LAMP5, EVI2A, ZDHHC15, COL8A2, HASPIN, JAM3, ATRNL1, ATAD3A, TIPE3, MFAP4, RORA, RGS6, NTRK3, ALCAM, IGFBP7, FSTL1, NPR3, WNT5A, LRFN2, ENOX1, H2AX, SAC3D1, AKT3, NOX4, INHBE, PLIN4, SLC1A3, ANOS1, SIX4, PRDM6, PTCHD4, ROBO2, POSTN, MRAS, NPTX1, C1QTNF7, LUM, GPR183, RAB31, CH25H, TAS1R3, FHL1, SUSD5, VSTM4, GUCY1A1, DGKI, PTPN13, MOGAT2, KCNH4, NAV3, CLUH, SLC13A2, ZNF540, PRR7, TRPC1, HACD4, RASSF8, CHST13, CTSE, COL24A1, SGCE, ASPN, ADGRF1, MRPL12, SLC29A2, FCAMR, RNF180, CDH6, TNFSF4, DOC2A, SCUBE3, EPHA3, PCDH7, SMAD9, CDK14, SLC13A5, CALD1, EVI2B, FAT4, HSPB7, TNFAIP6, SHISA3, BHLHE41, RGS7BP, SUCNR1, FKBP7, NR0B2, ENTPD1, RELL2, BNC2, TWIST1, DKK3, NTM, JCHAIN, WDR62, ST6GALNAC5, GPT, UROC1, ASPG, SLC22A31, COL14A1, ISM1, CYP7B1, BHLHE22, SFRP4, GRIK2, CATSPERT, LAYN, CTSK, BRSK2, AIRE, ATP1A3, COL11A1, CNTN4, COL12A1, GRB14, PCDHB5, PGR, FIBIN, CHRM1, TLR7, CNKSR2, ANTXR1, FAM222A, EFHD1, LAMC3, CAV2, SFRP1, GPD1, THBS2, PLIN5, HTRA3, GUCY1B1, CHRNA4, NALF1, CEBPA, CHIT1, SSPN, PRR16, C3orf80, HAGHL, UNC5C, RBP2, CPXM2, P2RY10, MS4A2, PDLIM3, FPGT-TNNI3K, LRG1, KLK11, TGFB2, FSTL4, SLC43A1, MESP1, CPLX1, TSHZ3, KCNJ11, PDPN, CORIN, CXXC4, FIGN, GAPT, RHOV, DPYSL3, SAPCD2, FGF2, C2CD4A, NEXN, TRIM72, IGSF10, RNF150, TEDC2, VGF, EFNA5, CCN2, PDF, OR51E1, RGS1, OGDHL, MAP2, ANGPT1, DCSTAMP, ANXA1, LRRC15, CD69, TELO2, GRID1, TCF21, TONSL, EDN3, SLC24A3, ZFP82, C4A, CC2D2B, SLC33A2, MMP16, FOXF2, SLITRK4, KLRG2, INHBA, GPX8, CTHRC1, PLN, TRPC4, ZMAT1, NCAM2, FRZB, TTLL7, CPED1, ZEB1, TFF2, C7, TERT, PPFIA3, KLF12, IRAG1, GLI1, HMCN1, ABCA6, CCDC80, GUCY1A2, IRAK3, CES3, FLRT2, CA5A, ITGBL1, GLIPR1, CREB3L3, FBLN5, SLC14A1, ASGR2, VWCE, STAC, ADAM28, RECK, CLIP4, STMN2, MCOLN3, F13A1, MAP6, SNRPN, PKMYT1, GEM, KCND2, PRRX1, PDGFC, COLEC12, KIF12, FAM43A, SPARCL1, PRTG, F2R, F12, PAGR1, CAMSAP3, SULF1, ADGRB1, CDH11, ILDR2, CYP1B1, RUNX2, ZNF296, NIPSNAP3B, TNFSF18, TOX, FERMT2, GLT8D2, IL33R, GPR34, KLHDC1, PLPP4, PDE1A, FAM180A, MSRB3, FBN1, ZNF521, GLRB, PDGFD, TMEM47, CAMK4, NALF2, CLDN11, SERPINF2, MYH11, GFPT2, RGS5, MSI1, ZNF300, GPR171, PCSK1N, ECM2, SRCIN1, SSBP2, CST2, TMEM100, COL8A1, MOXD1, FRMD6, PLAT, MS4A7, NTRK2, PRODH, LRRIQ3, ADAM23, HGFAC, TMEM82, FADS6, OGN, LXN
Column: 41467_2018_4278_MOESM5_ESM.xls-3v1_2-Gene_Symbol
Caption: metastases from patients undergoing partial hepatectomy of resectable liver metastases (UC, NS, MSK1, and MSK**2**)  Supplementary Data 2

Paper: PMC5935683 (part 2 of 3)
